Paper: PMC4099127
Gene lists read by software from the paper's tables and supplementary files (Rummagene). Names were converted to human gene symbols, whatever the organism studied; row order is not kept.

Column: pone.0101707.s007.xlsx-H1T_vs_H1N-Unnamed_14
Caption: 15 were located in nearby aberrantly expressed coding genes (distance <300 kb) (Table S4, **S5**)  Enhancer LncRNAs nearby coding gene data. (XLSX)  Click here for additional data file
Genes (147): SAMD11, MRGBP, NAA20, PKN3, RNF8, RNF144A, APOC3, RBM34, SMTN, CSGALNACT2, ATP1A2, F5, CENPW, RUMY2, PROC, KDM4C, BPTF, SET, MPHOSPH8, EML4, SAMSN1, CHST7, GDA, EPSTI1, PHYHD1, IGSF9, RGN, SLC17A9, AGRN, RPF2, CDK16, PSMD14, ANKRD36, SPOCD1, C1orf115, ANKRD36B, PLEKHN1, APOA4, STK32C, UST, AMZ2, NUDT22, CKAP2, TPM2, ID4, WRNIP1, PFKP, BCL2L11, GALT, PNPT1, TMEM183A, SIRPA, FOXD4L3, SLC30A1, SERINC2, BROX, SLAMF8, VAMP3, STXBP5, PITRM1, PAX4, RPP30, BOLA1, CEP68, SYNGR2, RGS3, BCR, GID8, CA9, BCKDHB, IWS1, SNRPB, LRRC27, RNF182, CDH23, ZNF282, GPR17, FABP3, DIDO1, NTPCR, TMEM8B, GLIS3, ARHGEF7, CACUL1, SCD, NUCKS1, TAGLN2, SLC24A3, F3, SULT1C2, BMS1, SLC9A8, SYT15, LIMK2, ZFAND5, INSIG2, BSPRY, FCGR1A, SLCO4A1, RSAD2, RANBP1, BLZF1, SLC16A2, COP1, EPHX1, HRCT1, RECK, H2AC19, H3C15, ZMYM5, MRPS6, CD83, DTD1, SSTR4, PEA15, ACTR2, IER5L, SULT1C4, PGS1, SLC45A3, URM1, ERLEC1, BIRC5, H2AC20, OVOL2, WDTC1, KIF20B, EIF5AL1, TMCC2, PKDCC, TK1, CPT2, CIMIP2B, MTA3, SUGT1, SCP2, SND1, SLC71A2, KPNA2, ZNF311, ERCC3, ISG15, ZER1, ASB6, IFIT5, PWWP2B, PEX19

Column: pone.0101707.s007.xlsx-H2T_vs_H2N-Unnamed_14
Caption: 15 were located in nearby aberrantly expressed coding genes (distance <300 kb) (Table S4, **S5**)  Enhancer LncRNAs nearby coding gene data. (XLSX)  Click here for additional data file
Genes (110): PER3, SIT1, CENPI, SUV39H1, PHETA2, DTD1, SAMSN1, BIRC5, ECRG4, FABP3, RTL8C, PSMD14, URB2, F3, ARHGEF7, RTL1, SIRPA, SAMD11, LIMK2, PCBP1, CSTF2, GPRIN2, RTL8B, SNRPB, SRP9, PABIR3, SOCS3, ENHO, LILRB1, TIMP1, TMEM8B, RSAD2, ZNF33B, COL6A2, PRKX, SERHL2, PCBP3, MTIF3, SLCO4A1, LGALSL, MRGBP, USP18, PHF20, HES4, ZNF282, SLC17A9, H4C9, KPNA2, IL6, LILRA1, BSPRY, PLG, STK32C, GPR17, NAA20, CEP68, SDHAF4, SMAP1, KIR2DL4, H2AC20, DMRTA1, ROMO1, LMNA, ZCCHC7, H2AC11, SSX4B, TMEM254, ABCD3, PFKP, RAB25, LILRA2, ERGIC3, CD72, CA9, PPIAL4E, FOXD2, KHDC4, CBR3, NCR1, HRCT1, NR4A3, CLRN3, OGT, ZNF746, SPAG4, TRMT2A, CPN1, DCTN3, EBP, INVS, C1orf159, TINAGL1, CD2, SPMIP6, LENG8, COL9A3, RGS3, ISG15, GTF3A, FCGR1A, CXCL12, EPSTI1, SEPTIN3, TK1, SPOCD1, COP1, WDR5, AKR1C1, YTHDF2, ZFAND5

Column: pone.0101707.s007.xlsx-H3T_vs_H3N-Unnamed_14
Caption: 15 were located in nearby aberrantly expressed coding genes (distance <300 kb) (Table S4, **S5**)  Enhancer LncRNAs nearby coding gene data. (XLSX)  Click here for additional data file
Genes (393): TESK1, SND1, USP20, RGS3, NCR1, YY2, RANBP1, PAX4, KIR3DL2, PCBP1, BPTF, SLC16A2, USP18, KIR3DL3, TFAP2C, TXNIP, KRTAP10-3, HMGA1, DUSP23, CNTFR, HMGN4, ACADSB, PKN3, KRTAP10-9, CWF19L1, KRTAP12-3, WDR5, ASB6, ZNF326, TMEM14C, RTL1, SIT1, PDSS2, SCP2, SPRYD7, PUM3, CEP104, PDE4DIP, ZER1, LYST, TRIM13, MVB12B, CDC42, CD72, OR2H2, GYG2, PNPT1, F5, TMEM198, IFI6, WDTC1, TTC38, HRCT1, CACYBP, GPR137B, CPN1, WRNIP1, ZBED1, VEGFA, SLC22A23, MAGOH, LRRC37A3, SGPL1, QKI, RGN, NDEL1, RABL2A, ZAP70, H2AC19, KRTAP10-12, ATP1A2, H4C15, UBAP2, SLC45A1, PWWP2B, SLC24A3, SYK, HDHD3, RNF144A, DMRTA1, PROC, NECAP2, SEC23B, PITRM1, PHYHD1, CDH23, SLAMF8, CA9, LMX1B, BLOC1S2, TBP, BTN3A3, NEDD9, MARCKS, CLRN3, MTIF3, MIGA2, EPHX1, HJV, VARS2, CHAF1B, AGRN, PFKP, CHIC1, KIR2DL4, CBR1, EML4, LILRB1, FLNA, SPEG, MRPL43, TLN1, GHITM, SRP9, COL6A2, TKTL1, TRMT2A, PCYOX1, DIDO1, MRGBP, COL9A3, NLRP2, SLF2, ASPHD2, NAA20, INPP5A, PCBP3, KLHL12, AMZ2, PCGF2, RTL8B, FAM76A, ING1, TMEM183A, SSX4B, CBR3, AURKA, FAM3B, RPS6KC1, COP1, ALG6, ABCD3, PIGM, IL11RA, VAMP2, CREB3, PABIR3, SERP2, MIMS2, KRABD4, GPR17, ANKRD36B, CTSL, ATP1A4, CNTROB, TCF20, SZRD1, NFKBIE, KRTAP10-5, WFDC2, F3, STK32C, SACS, MTRES1, BCL2L11, CDKAL1, WDR13, ARV1, STK4, LSS, MECP2, RBM34, FAM89A, SLC5A3, TPM2, TNNT3, DAPK1, HLA-F, LDLRAD2, SLC2A12, MRPS9, HIVEP1, PABPC1L, SPTLC1, BIN1, GTF2H4, PSORS1C1, GDA, TMEM268, MMP24, PCBD1, DDR1, GMCL1, MRPS6, SLPI, STXBP5, PSMG4, RGS1, DOLPP1, FNDC1, APOC3, RNF115, RTF2, TMEM63B, CIMIP2B, PLAC1, CMPK1, GTF3A, ROCK2, SFXN3, LTBP1, CST7, BTN3A1, FOXD4L3, ZBTB37, SPAG4, SCD, HDAC6, LRRC8A, SLC71A2, TAF1, KPNA2, GREB1, APOA4, INS, TSLIG2, PLEKHN1, ODF4, TAL1, BTN3A2, RPL23, GLE1, CISD3, PTPRE, BMS1, LRRC27, MBOAT1, PHETA2, IER5L, PPIAL4E, PRKX, MGME1, VLDLR, SLCO4A1, EMD, APOA1, OGFRL1, PARK7, KRTAP5-4, ID4, RBM38, SOX9, GDI1, SLC66A3, KDM4C, RTL8C, CASS4, LIX1L, HK2, TNFRSF14, PORCN, BACE2, CDHR1, PET117, ALOX15B, PEX19, SIGMAR1, ERGIC3, CCDC74A, YWHAH, FIG4, ARHGEF7, ACTR1B, PI3, H4C9, RPF2, MORC3, FOXE3, PDPN, POLE4, CELA3A, ENDOG, TCF21, KLHL20, WIPF3, EIF5AL1, SLC4A3, SULT1C3, BOLA1, TMCC2, PLXNA3, H4C6, CPT2, PKDCC, SHLD2, SFTPA1, HNMT, CAMSAP2, SERHL2, RUMY2, POLR3GL, TMEM254, PCGF5, ATP5MGL, INHA, C9orf85, COL6A1, EPSTI1, GRAMD4, POLE3, RUSC2, SFT2D2, FAM135A, MDGA1, GLIS3, C1orf159, CNKSR2, IER5, YTHDF2, NBPF1, NQO2, GPRIN2, RGR, SKI, LRRC3, NTPCR, HPRT1, SET, WAS, RNF182, KRTAP5-6, SULT1C4, RGPD4, SLC45A3, RBPJL, SLC17A9, DEPDC5, CFAP410, NR4A3, CROCC, TIPRL, SYT15, LSP1, SEC22B, ATP6V1G1, BMP2, ADAMTS14, DDX18, MDFIC, ATXN10, FAM50A, CELF2, MTARC2, MBTPS2, HSP90AB1, MTARC1, CAMKMT, ERLEC1, LILRA2, UBXN10, C1orf115, H2AC20, CHST7, SOX4, SPMIP6, BSPRY, SLC29A1, RNF8, EYA4, GPR3, EBP, ANXA4, SIRPA, FCAR, BUB3, IL6, EIF6, TXNRD2, OGT, RABGAP1L, SNRPB, PRDM2, TRAPPC1, AHR, SULT1C2, TMEM8B, ENHO, IGSF9, AKR1C1, RANGRF, CSGALNACT2, H3C15, SDHAF4

Column: pone.0101707.s009.xls-H1T_vs_H1N-Unnamed_14
Caption: them were located in nearby aberrantly expressed coding genes (distance <300 kb) (Table S6, **S7**)  LincRNAs nearby coding gene data. (XLS)  Click here for additional data file
Genes (358): SEC22A, GM2A, SYT15, NOP58, VEZF1, COL11A2, PGS1, DDX50, LST1, KCNJ4, PDE4DIP, COA6, PRKCH, DIO1, SOD3, FZD7, NFKBIL1, RNF182, SLC39A13, SNRPN, PPP1R10, CHST7, WNT7A, ZNF69, FLVCR1, RGS5, CTNNA1, ADARB1, CPLX2, BMPR2, USP21, ZNF700, RPS3A, INSIG2, CDCA4, IBA57, PPOX, RECQL5, HOXC4, HLA-DQA1, DUSP9, NECAB2, TAMALIN, RABGEF1, SUMO1, POLR1H, POU6F2, USP39, UNC93A, ZNF433, SMU1, STAP1, DDX21, ZNF138, CRADD, TSPAN11, TMEM63C, DAB2, NFE2L3, SULT1C2, MSX1, PGRMC1, GPR173, DLK1, ASXL1, BCKDHB, MSRA, ZEB1, ZMYM5, CLDN9, NGDN, SEC14L1, GOSR2, LAPTM4B, SQLE, CDC7, ICOS, CHCHD5, KRT86, MADD, ZC2HC1A, S100P, ATP1A2, HNRNPA1, GP9, WDTC1, NKAPL, PRR14, KDM3A, PRRC2C, AKR1C3, CUEDC1, ITGA6, SSX7, AKAP1, IL1B, PKDCC, RAP2A, ZNF544, HEATR5B, ZNF8, ZSCAN22, HOXA13, BANK1, ADGRG1, PPP1R11, USPL1, LRPPRC, TMEM183A, RIC3, CHD1L, GNGT1, CD82, SERPING1, TFPI2, PNLIPRP1, MCCD1, SPRY1, PEX19, IER5L, ID4, SLC25A5, SLC22A17, LIX1L, NAP1L1, ZSCAN30, BICD1, ZNF273, HS2ST1, ASAH1, SPIN3, RNF115, TOX3, CEP43, ZNF669, SNAP47, KDM3B, FAAH, SIRPA, BLOC1S4, FBLN2, ARFIP1, SH3D19, IL32, ACVRL1, ZBED11, ESRP1, TBC1D15, WFS1, ZNF446, ZNF672, INSIG1, LARP1B, FGF18, CPNE8, TATDN1, CLDN23, KIF20A, ZSCAN16, U2AF1, ABCB4, PLXNB3, P3H1, C3AR1, ABHD17C, PTPN23, ZNF205, ERLEC1, IGSF9, RPS5, FADS2, CCAR1, ZIC5, SLC27A5, RRP1B, WRNIP1, MOBP, ZNF823, MLYCD, NENF, KATNB1, FCER1G, KDELR3, LRRC70, TPTE, VASN, RBM19, PLAC1, PPP1R1B, JAK2, HOXC11, SLC39A7, FBXW11, ETS1, HCFC1R1, MKS1, SHH, C18orf21, FAAH2, TRNP1, ZNF75A, KLHDC10, SLC49A4, ZNF254, MFAP5, SPP1, B3GNT7, SPINK4, ASB6, ABHD18, LARP1, ITGAL, CYB5D2, METTL13, FAM149B1, CBS, CCNJ, PPM1B, MRPS16, SLC19A1, SOWAHD, CENPC, GTPBP4, UBQLN2, NSMCE2, SNRPB, KNCN, ZNF48, FAF2, NUSAP1, ITGB8, CD38, PRDM2, USP6NL, PXDC1, TOMM40L, FLYWCH1, ABRAXAS1, EPHX1, GHR, EBF2, GTPBP8, FOXJ2, ADORA1, ADSS1, RCAN3, GPHRB, MTHFD1L, MBNL2, GLYATL1, DNAJA1, CDCA7, SUSD4, SLAMF8, APOBEC3F, STXBP4, BMS1, KCTD7, IL16, NUF2, SEPTIN9, LTA, CCDC34, CLYBL, PRSS23, LLGL2, TTL, OBSCN, PI4K2B, BROX, RXRA, CACUL1, PPP2R2A, DMBX1, SYNCRIP, HLA-DPA1, PSMC3, MBOAT1, ZNF117, FAM47E, MPZL1, TYRO3, NDUFS2, PLA2G12B, CKAP2L, HCK, C14orf180, APLP2, JPH4, AKR1C4, SULT1C4, MAP3K20, SPRY4, RAD54L, MPHOSPH8, MKLN1, POFUT1, ZKSCAN3, SYNGR2, A2M, PLEK, RNF187, AHNAK2, MRPS6, SLC30A1, SMC3, RABL2A, TK1, CENPW, NCMAP, TAGLN2, ZNF695, TNF, CD83, ITGB4, HM13, UFC1, COP1, SYNPO2, ZNF124, YAE1, MATN2, INHBB, NECTIN4, C2orf68, NIPAL2, ARMC9, HSPA4L, BIRC5, AKAP12, DEFB121, FMO4, TPST1, PEA15, PPIH, C2orf72, SLC27A2, RPL34, TIRAP, RCOR3, PAQR4, HLA-DPB1, RPSA, PLAGL2, PTP4A3, MTO1, ZNF174, NPM1, MYO1B, TRIM28, KLF13, SAXO4, ATP2B3, BCL2L11, GLIS2, ZNF143, GTF2H5, DUSP5

Column: pone.0101707.s009.xls-H2T_vs_H2N-Unnamed_14
Caption: them were located in nearby aberrantly expressed coding genes (distance <300 kb) (Table S6, **S7**)  LincRNAs nearby coding gene data. (XLS)  Click here for additional data file
Genes (226): TRAPPC6B, NAA16, NET1, MNS1, ZNF385A, FAN1, RIC3, ANXA3, GALNT1, TOMM22, BANK1, CLCNKA, EPHA2, SIRPG, TMEM181, SYNPO2, SPSB1, GNGT1, DNAJB12, ZNF117, MED17, FCER1G, RB1, RNGTT, PRKCH, GLIS2, SSBP1, ARHGAP11B, EXOC1, RAD54L, AGMAT, PTPRC, NPAP1, PLXDC2, TAMALIN, PCBP1, MIA2, NDUFA1, TSEN54, FGD4, SPP1, SH3TC1, CCDC34, OR13H1, CHCHD6, LRRC42, ADGRG1, SGIP1, ZNF107, TK1, SMUG1, ATP6V1C1, PSMD9, TRNP1, TRIM7, ETS1, RPS6KA5, MAP3K20, PDXK, KHDC4, INVS, HHLA2, WDTC1, RNF182, ZBTB33, TMEM222, FUT3, GZMK, GLIPR1, SOCS3, PML, BTG2, BAIAP2, PFKP, ZNF138, SPMIP8, HSPA4L, PNN, KLHDC10, KLF13, PRSS23, SUMO1, DGLUCY, FEM1C, H2AC11, SLC25A5, MYEOV, LTA, UGT1A8, BTNL8, EXTL2, MRPS30, TRIM15, WRNIP1, STARD3, NCOA2, PPOX, SOD3, UBE2A, PIGG, ID4, RTL1, GPRIN2, INHBB, AKR1C3, SIRPA, METTL6, STRIP1, UQCRHL, PHF20, COP1, NCR3, LOXL1, MNAT1, MTX2, NEK7, MAP3K7, INSIG1, LURAP1L, DIO1, MATN2, XPNPEP2, MADD, RHOC, NRG1, PLXND1, PCK1, KCNQ5, VASH2, ADD3, TCAP, KRT7, H4C9, NDUFS3, DMAC2L, SYNGR1, MCTS1, TCF12, AAR2, CD83, TYRP1, BDKRB2, SNAPC1, FBLN2, UGT1A1, HOXC6, ECRG4, NDUFB2, MRPL52, CLCNKB, DUSP5, LLGL2, KDELR3, ACVRL1, GTPBP8, PAM, PRR22, SNRPB, MOCOS, RCOR3, UGT1A6, PHTF2, CEP43, S1PR1, APOBEC3B, ADCK2, APOBEC3C, LAMP2, PTPN20, GSTM4, DNAJA1, UQCRH, LMNA, MBNL1, MCTP2, FBLIM1, GSTM5, FAM43A, PLEKHM2, SKAP1, NDUFS6, TFPI2, BET1, STK26, KCNJ4, ABCF1, MAT2A, MYO1B, LAPTM4B, GTF2H5, USP45, SPINK4, BKGD, HSD11B1L, GNG11, AKR1C1, CLTRN, BIRC5, TNF, CLRN3, SPP2, EPSTI1, EPS8L3, FRZB, DDIT4, HOXA13, STRIP2, NR4A3, LST1, BMPR2, UNC93A, PIWIL4, KNCN, RAB25, TGFBR1, UGT1A9, FPR3, TAF1D, ZC2HC1A, PABIR3, ADCYAP1, SNAI2, PTPN12, UPF3B, MAP3K6, ZNF397

Column: pone.0101707.s009.xls-H3T_vs_H3N-Unnamed_14
Caption: them were located in nearby aberrantly expressed coding genes (distance <300 kb) (Table S6, **S7**)  LincRNAs nearby coding gene data. (XLS)  Click here for additional data file
Genes (961): KIAA0232, ATP6V0D1, WDR5, NAP1L1, INS, PPIH, ZNF124, UGT1A9, PDK1, ACADSB, STK40, FHIP2A, NRBF2, C1orf21, DENND1B, PAK6, SLF2, RIC3, BIRC3, CAPRIN2, CABLES1, MSRA, YWHAZ, RAB4A, WDTC1, RSBN1L, ACTR2, PRKCD, BTD, LCMT1, CYP26B1, USP45, FLVCR1, UQCRHL, SNX6, TYW2, NDFIP1, NRTN, GAGE12B, DDHD2, DNAJA1, RASSF9, TPSAB1, APCDD1L, GRAMD4, LRRC37A3, SPP1, FOXN2, ADORA1, PTPMT1, FMO4, API5, CCDC120, GPR146, NFE2L3, TRIM13, OBSCN, RPL39, NKAPL, DUSP23, NXF1, AGPS, MCTP2, ASPNAT, HM13, RPL36, IL20RB, SMU1, SIVA1, FGD4, EBF2, ZC3H13, PTPN20, BKGD, RGCC, GLYATL1, CHIC1, GBP2, DDX18, MGMT, C9orf85, HSD11B2, PQBP1, ZIC5, ANXA4, SIRPA, HSD11B1L, SPIN3, TKT, NCMAP, TATDN3, VEPH1, SPINK4, KCNQ1, CLCN7, HIF1A, GAGE2B, MRPS16, XRCC6, NDUFAF8, NSD2, DAB2, RNGTT, SLC22A17, DUS4L, TEX44, TCEANC2, ZRSR2, CD82, RBM34, NDUFS3, PDPN, PDP1, CENPW, KLF3, MYL5, RBMX, FZD7, MAP3K20, THUMPD3, CEBPB, SULT1C4, KIF25, OSMR, DYRK2, GAGE7, RRP1B, GLRX5, ELN, LAMA2, C2orf69, INTS1, IER5, ZBED11, SLC30A7, CUL5, PKM, MRPS9, EID1, ISLR, BAGE5, PRR22, PEX19, RCSD1, PTPRE, NRG1, MLYCD, SOD3, KLHDC10, C14orf180, HOXC10, CELF6, C2orf68, NDUFB2, TOMM22, EXTL2, IER5L, CHAT, IFNG, ADCYAP1, CHMP6, BICD1, SPP2, HCFC2, PHOSPHO1, DCUN1D1, SRP14, FAM111B, MORF4L1, PRELP, COPS4, TBC1D15, AKR1C4, BEX3, GRIPAP1, TARS2, ACTR3B, PRRC2C, TULP3, USP47, LARP1B, FKBP4, PSORS1C1, ZNF584, KIAA1586, SLC38A10, ZNF544, PRDM2, KCTD7, PTEN, SNN, RPS6KC1, IL16, GFRA2, AAR2, MSN, NUSAP1, FHIP2B, PHB1, THBS1, AMPD2, PHETA2, TCEA3, APLF, EIF4H, C3AR1, SOWAHD, PDXK, MBOAT1, ZNF135, ZBTB37, WDR41, ANO6, NFKBIL1, SVIL, FUT3, RABL2A, MPZL1, ZMYM2, FAM204A, TPBG, HINT3, GAGE10, MNMIP1, KCNA5, SIX4, TMED7, SYNPO2, GPER1, MKLN1, DMTF1, ISLR2, ZSCAN22, RNF146, PFKP, ASB6, ERBIN, GPX3, MBNL2, FAAH2, C10orf53, BLOC1S4, EPHX3, ABCD3, TCEAL3, GPSM2, CCDC92, TYW1, RPS24, KDM1A, ROM1, ROCK2, SIMC1, PNPLA1, FBLN2, NOL7, OSTC, KDELR3, BNIP1, DMBX1, MNAT1, BANK1, PPP1R21, GOT1L1, PRSS23, DPH6, BIRC5, PLAC1, ITGAL, MOBP, ZNF205, ITGA3, SLAMF8, DDIT4, CHAF1B, ADAMTS15, CCDC34, FBRS, STXBP5, B4GALNT2, IL37, NGDN, FOXQ1, OXA1L, ATP2B4, RAB37, MAP3K7, SREK1, SNX9, SRP54, PPP2R2A, HCK, MADD, RBPMS, HSDL1, MAP1LC3B2, AEBP2, PLXNA1, SLBP, RALB, SAP30L, APLP2, DDX21, TMEM68, SEC14L1, FAAH, A2M, CFL2, PSMD9, UGT1A6, HOXC6, CLDN19, RESF1, SRRM1, CBS, GJC2, TPCN2, SSTR5, PHF20L1, GPRIN2, DNAJB12, NANOG, ST3GAL1, TMEM128, TBC1D10B, CDS1, PPP2R5A, GRP, ZG16B, GATA6, TYRO3, ZNF273, PAX2, PXDC1, MIGA2, CDK7, ITGA6, BUB3, TMEM139, LRR1, ODR4, ID4, SEPTIN7, DAD1, METTL6, RAP2A, KLF10, HOXC4, ZCCHC4, HLA-A, PPP3CA, ATP1A4, SPRY4, GAGE2D, POLR3B, TMEM179B, SH3BP5L, TYRP1, PPP3R1, SLC25A14, ANAPC4, GSTM1, IBA57, KCNJ4, KLHL20, UBQLN2, APOBEC3H, DISP2, SERAC1, ZNF703, FNBP1, STAMBP, TGFBR1, LTA, DDX20, LURAP1L, ABHD17B, UGP2, JAK2, SEC11C, ASS1, MTO1, AKR1C1, RBM19, MATCAP2, CSMD2, SLC48A1, CHST7, CTF1, PGS1, MTCH1, GYPC, ATG101, BTG2, TTC7A, MCFD2, PLP2, WDR37, OPA1, SLC22A4, CALML5, POFUT1, NAT1, TATDN1, PUM3, THAP6, MESD, ARHGAP11B, TIRAP, GPR173, RAD50, NSUN4, SNX1, METTL13, KRABD4, SOCS5, KRT7, CA2, TCOF1, ECM1, PNO1, ZNF138, PKDCC, PLA2G12B, SPRYD7, ARMC9, HS6ST2, APOBEC3C, ZNF8, CIART, CARMIL2, PCYOX1, SKAP1, RPIA, ZNF688, ARHGEF7, PMP22, GAGE2E, NBN, SNAI2, SNAPC1, ZYX, AGRP, ANXA3, BCAP29, SPIDR, ARFIP1, ORAI1, ABRAXAS1, RBM15, MAP7D1, SYNGR1, CELA3A, UBE2I, KLF13, PLXND1, HCFC1R1, COP1, ATP2B3, DLK1, PTPN23, UQCC3, C6orf120, ETAA1, SLC49A4, NEDD1, CNKSR2, NTRK2, STS, MYO1B, CA13, SEPTIN9, GSTK1, DIO1, TCEAL4, BOD1L1, SLC25A34, RNF8, TRIM24, LIN7A, PPP1R11, EPSTI1, DDX50, FAN1, FGF17, LST1, TBC1D14, SCD, CTAGE15, SLC71A2, LRRC28, TSLIG2, RAP1A, LEPROTL1, CHLSN, GPR3, SLC30A5, HSPB7, BTF3, TRIB1, ABTB1, FAM162A, BRWD1, CKAP2L, MGAT2, TBCA, AHCYL1, H4C9, SERP2, RPSA, NUDT15, ACVRL1, SLC5A3, RPL38, JADE1, APOBEC3B, ZNF691, CPLX2, BOLA3, ZNF107, UQCRH, PICK1, RLN2, ASAH1, PIGM, SPRING1, EPHX1, ZNF48, IL32, CROT, PLA2G6, HOXC11, NECAB2, FAM47E, TMEM67, SNX10, MIA2, PANX1, RNF182, STRIP2, GOSR2, TSPAN13, EFNB1, DCTN6, RMI2, FBXO25, ZEB1, XPNPEP2, NOP58, KMT2E, FUT6, TXNRD1, ZNF629, CYP4F8, RTL1, C11orf21, PHACTR2, HDAC6, POLR2G, ACER3, CIAO2A, TNRC6C, SLC25A38, RBBP8, ADO, YAE1, PSTPIP1, GSTM2, APOBEC3F, POU5F1B, ITFG2, ERLEC1, ATP1A2, METTL14, SPRY1, AHNAK2, ITIH1, MRPS6, SIRPG, H6PD, ZC2HC1A, CDCA7, GDA, YY2, AP1G2, NAXD, SLC25A5, MEF2C, RXRA, ETFBKMT, BAALC, GAGE13, WDR20, GREB1, ITIH3, OSGIN1, TOM1L1, TTYH2, TRIM15, ATP6V0E1, HDDC2, RAB21, DELE1, UTP14A, GAGE2C, CACNA1H, WRNIP1, PNRC1, HOXC8, B3GLCT, GET1, LGI1, LAMB1, HLA-F, UFM1, CENPH, UBE2A, BAIAP2, TMEM204, PGBD3, ORAI3, PARP14, CCNB1, ZNF117, RCN2, TAF1D, ASRGL1, BMP2K, ZC3H6, TPD52, ZNF75A, SND1, RHOC, SLC27A5, GM2A, LINGO1, FOXF2, ZNF695, CHMP5, POLR1F, RBM48, TBCEL, NRP1, KBTBD7, SLC38A6, FEM1C, SIRT5, IL1B, DOLPP1, SLC18A3, GAGE12J, BMS1, TTC17, PCBP1, TAS2R40, NAA38, IGSF9, TRH, VASH2, ZSCAN16, GSTM3, HOXC12, SRP9, PRKCH, MAFF, EN2, AHR, PARP9, ERLIN2, PLEK, BNIP3L, CHCHD5, OCRL, BCL2L11, RAB22A, SRM, MAGIX, SLC36A1, INHBB, KLHL12, ABHD17C, CD200, TCF20, FBLIM1, INSIG1, ZNF397, ZSCAN30, F3, REEP4, PAM, ANAPC16, ATP11B, FAABTP, ARF1, TCEAL9, GSTM4, NFKB1, SLC35G2, RNFT2, MICAL2, TAB1, HIGD2A, NIPAL3, PLPBP, PABIR3, CHAC2, UNC93A, TLNRD1, DMTN, FAF2, HNRNPA3, DECR1, PRR14, C11orf96, CHD2, DPY19L4, RPL36AL, MSX1, NAA16, RABGAP1L, PLXNB3, PEX3, JPH4, SSBP1, ZNF771, UGT1A1, TGS1, IBTK, BUB1B, GPRC5C, KNCN, CIBAR1, EPS8L3, PHGR1, LDLRAD2, AIG1, CDCA4, ARSI, CEMIP2, CSTA, SERINC5, ARIH1, GLIPR1, TAC4, ACSS3, PTPRC, LAT2, CEP43, MRPL52, MAPRE1, STOX1, NEIL3, HTR3A, MRPS21, BEND6, PAQR4, NCR3, ALG13, OR13H1, PIGG, LOXL1, FOXC1, RHOQ, NSMCE2, G3BP1, TK1, ZNRF2, ACSL3, GUK1, TTL, ZNF365, ZNF669, TRUB1, MYEOV, MAN1A1, MBTPS2, CLRN3, SLC39A13, BZW2, FAM227B, HDAC9, PITRM1, EXT2, PUS1, CYP4F22, HS2ST1, RNF217, SHH, ZC3H11A, RPL26L1, ZNF362, KCNQ5, ZNF213, GPR176, NSF, NAGK, NKX2-5, TMCC2, DNAAF10, FOXJ2, PML, PCCA, ETS1, BAG2, CLTRN, ZNF275, NGFR, B3GNT7, PRR3, DCAF13, THAP12, KBTBD2, SLC27A2, CD300C, MNS1, PTCD2, KBTBD6, PARD6A, CLYBL, CYB561D1, KIFBP, TSHR, CLEC3B, TMEM183A, MEF2A, PLAGL2, TTC39C, FLYWCH2, SFSWAP, SULT1C3, TMC6, F9, TMEM208, RAPGEF2, TOX3, CIB2, UGT1A8, PDIA5, TARDBP, CHCHD7, NDUFAF6, PHTF2, ABHD4, DYSF, PAX4, SYT15, PPM1J, EID3, PDLIM4, MORC3, CYP11A1, CREBRF, CLIC4, PRIM2, AGMAT, ZBTB42, SMAD3, GSTZ1, WAC, MTMR14, HIVEP1, ANLN, VLDLR, PPIL1, EIF3F, CDK13, PPP2R5C, SPI1, SRPK3, FLYWCH1, EXOSC7, NR4A3, NR2F2, CLCNKB, POU6F2, USPL1, ARF6, TNNT3, NUDT16, P3H1, ZNF385A, SULT1C2, PTX3, HPRT1, PSMG3, MBNL1, TMEM181, ZNF497, HNRNPA1, VSIG4, ZNF165, CCDC134, THOC6, C14orf119, SEMA6D, BCAP31, MAFK, ARL17A, C2orf72, GMCL1, ODF1, PLEKHG4, DLX4, MAPK14, GALK2, CLDN9, GAGE12D, TTC9C, USP20, MID1IP1, SETD5, DGUOK, TPRKB, THBS4, DYM, PLEKHF2, BAMBI, DGLUCY, RPS20, C1GALT1, YBX1, BROX, RGPD4, ABCB4, MPHOSPH8, DNM1L, KIAA0513, NDUFB9, PLEKHM2, TCAF2, CDC42, SLC66A3, NIPAL2, CGNL1, TNF, TAFA3, MCM2, ACTR3, SUMO1, TCEAL1, ZNF326, AFDN, ING1, OR2H2, ADAMTSL4, GGCX, FAM149B1, MARCHF7, TPD52L1, PAQR3, ABCD1, NQO2, SACS, SEC61B, PTPN12, ATP1B1, WDR45, EEPD1, CAMSAP2, UPRT, RCAN3

Column: pone.0101707.s004.xlsx-common_up_lncRNA-Unnamed_24
Caption: in all three HCC groups, and 48 lncRNAs and 119 mRNAs were consistently downregulated (**Table S2**)  Common Differentially Expressed mRNAs and lncRNAs in three HCC samples. (XLSX)  Click here for additional data file
Genes (78): SMARCA5, PRKAG1, SNAI3, GMEB2, TMEM140, TRIM52, ST7, ZEB1, ARPIN-AP3S2, TXNRD3, ZNF561, KLHL7, COA6, FAM24B, FRMD6, ASCC3, TNKS2, DYRK2, NOP56, KLF17, MSTO1, KLHL22, RNASEH1, BRIX1, CAPN10, ZNF140, GALNT1, TOMM22, POMZP3, CBY1, PTPN23, GSDMD, CCDC73, RNF139, NUF2, TMEM263, NDUFB2, NSD2, HNRNPK, SATB2, MVD, NT5C3A, BRD3, KANSL1L, AVL9, TRIM37, TRIM2, CASK, EPB41, SKA2, PDCD6IP, KDM7A, TESK2, DTYMK, VAPB, TMEM255A, MRPS30, MTX1, ULK4, VCF2, FAM169A, APC2, RAD1, VBP1, ZNF138, TATDN1, GNL3L, TUT1, EMSY, SPTY2D1, DDN, PLD5, EEF1G, ZNF143, TBL2, PHF21B, HOXD9, NDUFB9

Column: pone.0101707.s004.xlsx-common_down_lncRNA-Unnamed_24
Genes (27): NFIA, GPRIN2, FAM25G, NR1I2, CDIN1, KHDC1, JDP2, BCAN, GCC2, TYROBP, LIMS1, EXT1, ERC1, NR3C1, SLC16A1, UBXN7, CMIP, NR4A1, SYT15, ANXA8, HEBP1, FAM25C, SPATA17, LMCD1, AGAP9, ANXA8L1, DOCK7

Column: pone.0101707.s004.xlsx-common_up_mRNA-Unnamed_14
Genes (208): DNAH14, TPGS2, DOLK, LETM1, TMEM201, EFNA3, UBE2S, PPIL1, NAA20, KHDC4, ZNF775, SLC39A1, DIPK2B, PSPH, TMEM267, CENPW, LHPP, SPRING1, PRC1, FOXD4L6, STOML1, SRRD, PDRG1, BBS7, PIAS2, KIF7, NR2C2, ZUP1, MAGEE1, GGCT, MAPK1, CISD3, TIGD7, DKC1, RAD23A, UTP18, DSCC1, TBC1D7, UQCR10, EIF2S2, CENPN, CKS1B, COP1, CAPRIN1, NMB, ZFYVE26, SGO2, MCM3, UBE3D, TUBB2A, BRWD1, TP53RK, TRMT61B, RFC3, PLOD3, GRAMD1A, SNRPD1, ANO10, TOP6BL, ZNF777, NUSAP1, PRXL2B, ZNF138, BOD1, ZFTRAF1, HM13, PAFAH1B3, EIF3B, SMARCC1, NUFIP1, LRRC14, RPL17, GNB1L, PIGU, RALBP1, COA4, PDGFB, NEK2, WDTC1, SAPCD1, PRDM12, SLC4A1AP, ZC2HC1A, MXD3, RAD51C, PRELID2, FSD1L, RAD1, RTL8C, TMEM68, NABP2, SENP7, RPF2, CPAP, OSGEPL1, SAC3D1, MCM8, SPDL1, RRS1, PAXIP1, SNU13, GTF2IRD1, ZNF322, C18orf32, RNASEH2A, NUP205, KLF13, DENR, MRPL50, ABCC4, PRKCI, CEP78, LRRC8E, CLTA, UQCC2, RTEL1, PKN3, MRPS17, MRGBP, SLC35B2, CHAF1A, MITD1, HSPA14, DEAF1, CKAP4, RNF8, ZNF585A, PDCL3, HOMER1, MIS18A, CYP2R1, PIGT, CPA2, ODF2, XTBD1, RNASEH2B, DHX30, CDK4, SAAL1, HLTF, ALYREF, ACTL10, HAUS1, RSKR, BRI3, DBF4, B9D1, FBXO11, SNRPB2, HOXD9, TKT, ZFAND1, COX11, C1orf74, AAR2, OLA1, DSTYK, TRAF2, PPFIA1, ILKAP, BOLA3, AGAP3, PSMD14, RBIS, ZNF679, MCM2, UIMC1, GSTCD, COPG2, TMEM81, ADISSP, WDR5, PXK, KIF23, VCF2, MYO19, TUSC2, OGDH, ALG6, TATDN1, STXBP6, EEF1E1, URB2, FANCI, CKAP5, SUV39H2, JMJD6, FOXD4L3, CDKN3, RPRD1A, NELFB, DHRS12, TAF1B, ANAPC7, SURF6, METTL4, CSTB, REXO4, NCOA6, SCAF1, MISO1, TCEAL9, FOXK2, IFT52, AMIGO3, DHX57, IFT70A, NSMCE2

Column: pone.0101707.s004.xlsx-common_down_mRNA-Unnamed_14
Genes (114): MPC1, APOM, CYP39A1, KCNJ4, MT1E, N4BP2L1, DNASE1L3, HBB, ABCA8, BKGD, C14orf180, CLEC1B, SLC2A9, G6PC1, ANG, MT1G, FYB1, CFP, HLA-DPB1, ARL6IP1, XAF1, NOXO1, TMEM123, VASH2, ADRA1A, KEAP1, CYP4F3, SLC10A1, SLC22A10, SIGLEC1, GOT1, ANGPTL1, SLC47A2, PPP2R1B, CYP2D6, HPX, EPN2, LMO2, SLC27A2, CASP8AP2, FGFRL1, CLTRN, B4GALT2, PARP6, A2M, CYP2B6, TJAP1, MCL1, MRC1, SULT1A1, GLRX, MYO1B, RAMP2, TKTL1, CXCL12, ZG16, CES1, ADH1C, ART4, PLG, CABP1, OXT, APOC3, MT1H, UGT1A1, AKAP12, ITLN1, GLYATL1, TTC36, RNASE4, PPBP, TAS1R1, GCH1, IL16, PBLD, SLC2A2, STOM, MT1X, FABP6, SERPINA11, ADH6, SLC25A47, SUCLG2, GOT2, GPHN, COBLL1, CYP4V2, KLF6, FCN3, PAX4, SPP2, MS4A6A, ZFP36, GADD45B, HAMP, SELENBP1, FMO4, ZC3H12A, CLEC4M, PDLIM5, EHHADH, CACNA1G, ACADS, IL27, TMPRSS3, FGA, MT1B, VSIG4, ZFP3, TDO2, ZAN, DYNLRB2, PRRG2, ACSM3

Column: pone.0101707.s012.xlsx-Sheet1-Unnamed_18
Caption: Additionally, microarray data also provided the nearby coding gene of these differentially expressed lncRNAs (**Table S10**)  Seven differentially expressed lncRNAs and their nearby coding genes. (XLSX)  Click here for additional data file
Genes (8): ZNF674, BRIX1, ROBO1, DIP2C, RAD1, ZEB1, TMX2, ZBTB16
